Gene lists read by software from the paper's tables and supplementary files (Rummagene). Names were converted to human gene symbols, whatever the organism studied; row order is not kept.

Genes (50): ABCC9, AGA, ADAM9, ADA, ACADVL, ABCC2, ADAMTSL2, ACADS, COQ8A, AGT, AGXT, ABCB4, AGK, ACADM, ADAMTS10, ADAR, ADAM10, AFG3L2, ABHD12, ADIPOQ, ABAT, ACE, ABCD1, ADAMTS18, ABCC8, ACY1, ACTA2, ABCA4, ACSL4, ADSL, ADGRG1, ADGRV1, ABCG5, ABCA12, ACVRL1, ACOX1, ACAD8, ADNP, ACVR1, ABCB7, AHI1, ACAT1, AAAS, ACTN4, ACTN2, A2ML1, ACTB, ACADSB, ACAD9, AGL
Column: 41598_2019_49212_MOESM2_ESM.xls-Table_S5-Unnamed_0
Caption: Supplemental Table S4-S12

Genes (50): ALDH3A2, ALDH7A1, ANG, ATF6, ALPL, AKAP9, AIRE, ARSB, APOE, ANK3, ANO3, ARSA, ASXL1, APTX, ATL1, ALDOB, AIFM1, ARSL, COA8, ASPM, AK1, AR, ARX, ALG8, ARL6, ODAD2, ARID2, ASL, APOC2, AMH, APCDD1, ATM, AMPD3, AQP1, ANO10, ARG1, AQP2, AKR1C2, ANK2, ASS1, AMPD1, ANO5, APC, AMT, ALDH18A1, ALG6, ATL3, ALOX12B, ALK, ARHGAP26
Column: 41598_2019_49212_MOESM2_ESM.xls-Table_S5-Table_S5_A_total_of_1036_alterative_genes_were_called_from_short-term_PMS_HNSCC
Caption: Supplemental Table S4-S12

Genes (49): BTK, BRCA2, PCARE, B3GALT6, BRAF, BCHE, ATP6V0A2, C5, ATP7B, C1QTNF5, BCKDHA, AVPR2, C2CD3, BICD2, BBS9, B4GALT7, BEST1, BMP1, BAG3, B3GALNT2, BBS1, ATP2A2, ATR, B3GLCT, BMPR2, BUB1B, BCKDHB, B9D1, BMPR1A, C19orf12, ATP6V1B1, BTD, ATP1A3, BBS4, BBS7, CPLANE1, BRCA1, AXIN2, BRIP1, BLM, BSND, BIN1, BBS2, ATP8B1, BSCL2, BIVM-ERCC5, B4GALNT1, BCL10, BCS1L
Column: 41598_2019_49212_MOESM2_ESM.xls-Table_S5-Unnamed_2
Caption: Supplemental Table S4-S12

Genes (50): CHN1, CHRNA1, CDON, CBS, CCDC171, CDKN1C, CHKB, CFH, CBL, CDC73, C9, CHST6, CHRND, CHEK2, CFL2, CDT1, CCBE1, CD40LG, CDKL5, CCDC50, CHST14, CC2D2A, CFI, CEP164, CDH1, CC2D1A, CEP290, C8B, CASR, CA1, CHD7, CDC6, CHMP2B, ADA2, CASP8, CHD8, CFTR, CD36, CANT1, CAPN3, CACNA1A, CCDC88C, CD79A, CEP152, CASK, CDH23, CHRNE, CABP4, CASQ2, CHRNG
Column: 41598_2019_49212_MOESM2_ESM.xls-Table_S5-Unnamed_3
Caption: Supplemental Table S4-S12

Genes (50): CLCN7, COQ2, CRYAB, CRYBB2, CRYGC, COG4, COL2A1, CLN5, CPT1A, COL1A1, CRX, COL6A2, CRH, CLN3, CPOX, CLDN14, COL3A1, COL7A1, COL10A1, COL4A5, CRYBA4, CPT2, COL4A4, CLCN5, COL27A1, CLDN16, CLCN1, COL17A1, COQ6, CREBBP, CRYBB3, CNNM4, CIT, CRBN, CIC, COCH, CLN6, CP, CNGB1, COL5A1, CISD2, COG1, COLQ, CNTNAP2, CLCN2, COL1A2, COL4A1, CRYAA, CNGB3, COL6A1
Column: 41598_2019_49212_MOESM2_ESM.xls-Table_S5-Unnamed_4
Caption: Supplemental Table S4-S12

Genes (50): DHDDS, CYP2U1, DCTN1, CTNNB1, DICER1, DBT, DMD, CUBN, DCC, DSG1, CTLA4, DLD, CYBB, DPM1, CYP27B1, CSRP3, CTC1, CYP24A1, DSP, DHCR7, CSF1R, DNAH11, DCX, DGKE, CYP17A1, DSC2, CYP27A1, DARS1, DSG2, DNMT3B, CSTA, DES, CYLD, DHODH, CUL7, DDX11, DCLRE1C, CYP19A1, CSPP1, CYP2C9, DLAT, DKC1, DSG4, CTSK, DDR2, CTSC, CTRC, DOLK, CYP4V2, CTSA
Column: 41598_2019_49212_MOESM2_ESM.xls-Table_S5-Unnamed_5
Caption: Supplemental Table S4-S12

Genes (50): EHMT1, EZH2, EFCAB6, EYA1, ECHS1, EP300, ERCC6, EDAR, EPB41L4A, DTNA, EXOSC3, EPM2A, ECE1, EEF1A2, ELOVL4, EXT2, ERCC3, EIF2B3, EIF2AK4, EIF2B4, DSPP, ELAC2, EIF2B2, EGFR, EGF, DYRK1A, ERCC2, EFEMP2, DYNC2H1, EPG5, ELN, ERCC6L2, DYNC1H1, ETFB, EPX, EMD, EDNRB, EIF2AK3, EIF2B5, ESCO2, ECT2L, ELMOD3, ERCC4, EPHA2, EARS2, DYSF, EDA, ENPP1, ETV6, ENG
Column: 41598_2019_49212_MOESM2_ESM.xls-Table_S5-Unnamed_6
Caption: Supplemental Table S4-S12

Genes (50): GALE, G6PD, FTCD, FLT4, FRMD7, GALNS, FANCE, FAM20A, FBP1, FAM111A, FSHB, FZD4, FLG, FLT3, GAA, FADD, FREM2, FGF3, FAM161A, G6PC3, FGFR3, GALC, FZD6, F9, F10, FANCA, FLNB, FECH, FMO3, F8, FERMT1, FGFR1, F11, FXN, FAAH2, GALT, FANCI, FYCO1, FGD4, FGG, FBN2, FIG4, FBN1, FH, FN1, FLCN, FUS, FGF10, FGA, F13A1
Column: 41598_2019_49212_MOESM2_ESM.xls-Table_S5-Unnamed_7
Caption: Supplemental Table S4-S12

Genes (49): GM2A, GHRL, GIPC3, GATA6, GDF3, GPIHBP1, GATA4, GDF5, GNRHR, GCK, GJB2, GFM1, GPSM2, GSS, GHR, GDF2, GLA, GJB4, GLRB, GGCX, GNPTAB, GDAP1, GLUD1, GBA1, GAN, GATA2, GLE1, GJB6, GBE1, GRHPR, GCDH, GRIN2B, GHRHR, GNAS, GFAP, GATA3, GATA1, GP9, GPC3, GCH1, GLDC, GNB4, GLI2, GLB1, GRIN2A, GNE, GMPPA, GATAD1, GIGYF2
Column: 41598_2019_49212_MOESM2_ESM.xls-Table_S5-Unnamed_8
Caption: Supplemental Table S4-S12

Genes (50): HGD, IFIH1, HEXB, HNF1A, HMGCS2, HPS3, HSD17B3, HBG1, HBA2, IDS, HPS1, IFT80, HJV, IL12RB1, HBB, IL17RD, HBA1, IKBKG, GYPA, HEPACAM, IFT172, HFE, HSF4, HLCS, HEXA, HDC, IL36RN, IGHMBP2, IL7R, IL1RN, HADHB, HBG2, HR, HTRA1, HSD3B2, HMGCL, HYLS1, HBD, IDUA, IL1RAPL1, HSD17B4, HADH, HAL, IER3IP1, GUCY2C, HSD17B10, IFNGR1, HMBS, IL10RB, HOGA1
Column: 41598_2019_49212_MOESM2_ESM.xls-Table_S5-Unnamed_9
Caption: Supplemental Table S4-S12

Genes (50): KIFBP, ITK, IQSEC2, KCNQ4, IRAK4, WASHC5, KCNJ11, KCNJ5, INSR, KLF6, KCNJ18, KIF7, ITGB3, KCNQ1, INS, INF2, KLHL7, KCNQ2, IMPG2, KMT2C, KNG1, KBTBD13, KCNH2, KCNE2, KIRREL3, CRPPA, KDM5C, KIF5A, KLF1, KIF22, KCND3, KITLG, KIF21A, KCNV2, JAGN1, JAK3, KCNJ2, INPP5E, IYD, KCNE1, KMT2D, INVS, ISG15, KCNA5, ITGB2, IVD, KIT, ITGB6, KLHL3, KCNA1
Column: 41598_2019_49212_MOESM2_ESM.xls-Table_S5-Unnamed_10
Caption: Supplemental Table S4-S12

Genes (49): MAP2K2, KRT74, LHFPL5, LAMA2, KRT5, LPL, LAMB2, KRT2, LEMD3, KRT16, LAMA4, LYST, MAB21L2, MANBA, LDB3, LAMA3, LZTFL1, LRRK2, KRAS, KRT14, LAMC1, KRT9, LBR, MAP2K1, KRT17, MAN1B1, LARS2, LIG4, LPIN2, MAMLD1, LPIN1, LAMB3, LDLR, MAD1L1, LAMP2, LHCGR, KRT3, LRP5, KPNA7, LZTR1, LMNA, LOXHD1, LCAT, MAT1A, LRP2, LRPPRC, LRP4, LGI1, MAGI2
Column: 41598_2019_49212_MOESM2_ESM.xls-Table_S5-Unnamed_11
Caption: Supplemental Table S4-S12

Genes (50): MERTK, MEN1, MLC1, MCPH1, MYO15A, MYH2, MYH3, MVK, MINPP1, MITF, MUTYH, MCCC1, MOCS2, MYL2, MSH2, MYH7, MCOLN1, MPO, MYH6, MYO3A, MC4R, MCC, MLH1, MPV17, MEGF8, MYBPC3, MMUT, MYO5B, MATN3, MECP2, MKS1, MSH6, MFN2, MTM1, MET, MMAA, MYLK, MSR1, MPZ, MTR, MTFMT, MMP20, MTRR, MTHFR, MBTPS2, MED13L, MYBPC1, MMP13, MEFV, MYO1A
Column: 41598_2019_49212_MOESM2_ESM.xls-Table_S5-Unnamed_12
Caption: Supplemental Table S4-S12

Genes (50): NOTCH3, NF2, NTRK1, NDUFV1, NPHS1, NR0B1, MYOT, NT5C3A, NOTCH1, NEB, MYOC, NFIX, NSD1, NHS, NBAS, NFE2L2, NLRP3, NDUFA1, NAGA, MYO7A, NEXN, NR3C1, NDUFS1, NEBL, NIN, OAT, NR5A1, OCRL, NDUFAF1, NOD2, NPHP3, NT5C2, NF1, NR3C2, NRAS, NDUFA9, NDP, NPHS2, NDUFAF5, NPC1, NIPBL, NDUFS3, NALCN, NKX2-5, NPC2, NLRC4, NPR2, MYPN, NR0B2, MYO6
Column: 41598_2019_49212_MOESM2_ESM.xls-Table_S5-Unnamed_13
Caption: Supplemental Table S4-S12

Genes (50): PEPD, PKHD1, PAFAH1B1, PKLR, PHGDH, OXCT1, PDYN, OPN1MW, ORC1, OPTN, PDGFB, PAX4, PHYH, PC, PANK2, PGAP3, PAX3, OPHN1, PHKG2, PHKB, PARK7, OR5L1, PGK1, PHKA2, PKP2, PDHA1, PCNT, PEX10, PAX9, PITX2, PLOD1, PKD1, PGM3, PLA2G6, OTC, OPA1, PRKN, ORC6, PIGL, PIEZO2, PDE10A, PAK3, PDE6B, PLEKHG5, OTOF, PALB2, PIK3R1, OPN1SW, PHF8, PAH
Column: 41598_2019_49212_MOESM2_ESM.xls-Table_S5-Unnamed_14
Caption: Supplemental Table S4-S12

Genes (50): PNPLA6, POGLUT1, RAB3GAP2, PRPF3, PMM2, PRKG1, PSEN1, PPARG, PYCR1, PRKRA, QDPR, PRPS1, PRKAR1A, NECTIN4, PRKAG2, PYGM, POLD1, PNKP, PTF1A, PRODH, RAB3GAP1, PTCH1, POLR1C, POLG, PTEN, PMS2, PMPCA, POLR3B, PPP2R5B, PRNP, POU1F1, POR, PROKR2, POMT1, POMGNT1, PYGL, PRSS56, PTPN11, PPT1, PRRX1, POLE, PNP, PLP1, PRKCG, POT1, PNPLA2, PRPH2, POLR3A, RAB18, PSTPIP1
Column: 41598_2019_49212_MOESM2_ESM.xls-Table_S5-Unnamed_15
Caption: Supplemental Table S4-S12

Genes (50): RNASEH2C, RHO, RET, RORC, RTTN, RB1, SCN11A, RMND1, SCNN1A, SACS, RGS9, RPS19, SCN1B, RAD51D, RNF6, SCN8A, REEP1, RNF216, RPS10-NUDT3, RBM8A, RIPK4, RNF213, SCNN1G, SCNN1B, RAPSN, SCN2A, RYR2, RDH5, RARS2, RPS26, SCN2B, RAG1, SDHAF1, RAD54L, SCN9A, SCN5A, RPGRIP1L, RECQL4, SCN1A, RAX2, RUNX1, RUNX2, ROBO3, RPGRIP1, SBF1, RYR1, RAD51C, SAR1B, RBM20, RFT1
Column: 41598_2019_49212_MOESM2_ESM.xls-Table_S5-Unnamed_16
Caption: Supplemental Table S4-S12

Genes (50): SLC2A1, SLC20A2, SLC35A1, SLC25A4, SLC34A3, SERPINA3, SMAD4, SGCA, SLC4A1, SLC7A7, SLC29A3, SH3TC2, SLC40A1, SLC25A22, SETX, SLC25A15, SMARCA4, SLC4A11, SLC19A3, SLC1A1, SI, SLC7A14, SMAD3, SLC26A5, SETBP1, SIX6, SH2D1A, SEMA3A, SERPINC1, SLC6A5, SLC35D1, SHH, SLC3A1, SLC26A8, SLC2A9, SLC25A13, SLC7A9, SLC9A6, SDHD, SLC26A2, SLC12A3, SLC22A12, SLC4A4, SEC23B, SLC26A4, SLC39A8, SLC10A2, SLURP1, SLC2A10, SLC22A5
Column: 41598_2019_49212_MOESM2_ESM.xls-Table_S5-Unnamed_17
Caption: Supplemental Table S4-S12

Genes (49): STIM1, SPRED1, TBXAS1, TGFBR1, SPTB, STAR, SPTBN2, STUB1, TG, SOX9, TBX5, SNTA1, SOS1, TBC1D24, SYN1, STAT1, SPTA1, SNX10, SRGAP1, SPG11, TBCE, SPG21, SMPD1, TAB2, STAMBP, SUMF1, SPEG, TERT, SNCA, SOBP, SP110, SPAST, TGFB1, TFAP2A, SUFU, STXBP1, TFAP2B, TACR3, TANGO2, SPR, SPATA7, SYNE1, SMC1A, SOD1, TAF4B, SPTLC1, STRC, SNRNP200, TF
Column: 41598_2019_49212_MOESM2_ESM.xls-Table_S5-Unnamed_18
Caption: Supplemental Table S4-S12

Genes (50): TPM1, TIMP3, TRIM37, TRPC4, TMIE, TYR, TGM1, TSPAN12, TNFRSF13B, TJP2, TRPS1, TMEM127, THRB, TNNT2, TRMU, TLL1, THRA, TMEM165, TNFRSF1A, TMPRSS3, TMEM216, TSHR, TSC2, TPM3, TRAF3, TULP1, TPM2, TPI1, TNNC1, TTR, TTN, TSHB, TNC, TRIOBP, TNNI3, TNFRSF11A, TRMT10A, TMEM70, TMEM67, TRPV4, TP63, TRAPPC9, TNFRSF14, TTPA, TK2, TP53, TMEM43, TNPO3, TGFBR2, TMC1
Column: 41598_2019_49212_MOESM2_ESM.xls-Table_S5-Unnamed_19
Caption: Supplemental Table S4-S12

Genes (36): VLDLR, UPP1, WFS1, ZNF711, WRN, XPC, VPS33B, ZMYND10, WAS, ZEB2, ZFPM2, VDR, USH1C, WNT10A, WDR35, WDR62, UROS, WDR19, VCP, VWF, UBE3A, VHL, USH2A, UBE3B, VCL, VSX1, WNT7A, YARS1, XPNPEP3, VRK1, WT1, DYNC2I2, ZNF335, UROD, ZMPSTE24, VPS13B
Column: 41598_2019_49212_MOESM2_ESM.xls-Table_S5-Unnamed_20
Caption: Supplemental Table S4-S12

Genes (50): AGL, AIRE, AIPL1, AGT, ADAR, ADAMTS10, ABCA3, ADGRV1, ACE, AFG3L2, AGBL1, ABCD1, ABHD12, ADGRG6, AHI1, AGXT, ACSL4, ABCG5, AK1, ACTN1, ADAMTS2, ACY1, ACTN2, ACTG2, ACAD9, AIP, AGA, ACKR1, AASS, ACADM, ACAD8, ADAM9, ABCC8, ACTC1, ABCA4, ACTB, ACOX1, ADA, ABAT, AGPS, ACTN4, ABCA1, ACADSB, ABCA12, ADGRG1, ABCB11, ACADVL, ACADS, AK2, ABCB4
Column: 41598_2019_49212_MOESM2_ESM.xls-Table_S6-Unnamed_0
Caption: Supplemental Table S4-S12

Genes (50): APCDD1, AP3B1, AP2S1, ALDOB, ANKH, AKR1C2, AMPD2, APOC3, ASS1, ALK, ALS2, APOB, ALDH18A1, ALG8, ARHGAP31, ANK3, ASXL1, ATP1A2, ARHGAP26, APC, AMPD3, ALDOA, ARID2, ARSA, ALOX12B, ARSL, APOE, AMT, AR, ALAS2, AQP2, ARL6, AKAP9, ALB, ATL1, ALPL, ASPA, ANO10, ARHGEF6, ALMS1, ALG6, ATL3, ATM, APP, AMPD1, ARFGEF2, ANK2, ANTXR2, ATF6, ASPM
Column: 41598_2019_49212_MOESM2_ESM.xls-Table_S6-Table_S6_A_total_of_1026_alterative_genes_were_called_from_long-term_PMS_HNSCC
Caption: Supplemental Table S4-S12

Genes (49): BCKDHA, ATP6V0A2, BEST1, BCHE, BBS5, BTK, BRCA2, CPLANE1, C5, BRIP1, CARD11, CAPN3, BRAF, CA4, BMP15, BFSP1, CACNA1A, BCS1L, ATP6V0A4, AVPR2, BCKDHB, AVP, BLVRA, BTD, CACNB2, BMPR2, CASK, ATP6V1B1, CACNA1S, CACNA1F, BHLHA9, BRCA1, C1S, ATP2C1, BCL10, BIN1, CA8, ATRX, BMP1, BSCL2, C7, BCKDK, ATP2A2, MTRFR, BIVM-ERCC5, ATP7B, BBS4, CACNA1C, BLM
Column: 41598_2019_49212_MOESM2_ESM.xls-Table_S6-Unnamed_2
Caption: Supplemental Table S4-S12

Genes (50): CASQ2, CLPB, CISD2, CEP152, CDKN1B, CFTR, CHST14, CD40LG, CD3G, CASP10, CC2D1A, CDH1, CFI, CHST3, CHM, CD3D, CEP290, CLRN1, CHRNA1, CC2D2A, CASR, CNGA1, CHRNB1, CHAT, CNTNAP2, CLCN1, CHD7, CHRNE, CCDC40, CDK5RAP2, CLN5, CLN3, CLCN7, CBS, CDH23, CDKL5, CNGB3, CHRND, CFH, CCBE1, CAV3, CHEK2, CHN1, CHST6, ADA2, CEP104, CLN6, CLDN16, CD247, COASY
Column: 41598_2019_49212_MOESM2_ESM.xls-Table_S6-Unnamed_3
Caption: Supplemental Table S4-S12

Genes (50): CORIN, CTC1, CPT1A, CTSK, CYP24A1, COQ6, COL1A1, CRLF1, CYP1B1, CYP19A1, CREBBP, CPS1, CPT2, COL4A5, COL6A3, CTSC, COL3A1, CYBB, COL4A1, CTNNB1, COL7A1, CYBA, CTNS, CUBN, COL17A1, COL6A1, COX10, COL4A4, CRYAB, CYP27A1, CPA6, COLQ, CRYGD, CSF1R, CR2, CUL7, CRYBA4, CSRP3, COL1A2, CTLA4, COL27A1, CPOX, COL10A1, CYB5R3, CSNK1D, CTSA, COL6A2, CSF3R, CSPP1, COL2A1
Column: 41598_2019_49212_MOESM2_ESM.xls-Table_S6-Unnamed_4
Caption: Supplemental Table S4-S12

Genes (50): DYSF, DSC2, DOK7, DGUOK, DPAGT1, CYP27B1, DCLRE1C, DDX11, DTNA, DAG1, CYP7B1, GSDME, DHCR7, PJVK, DLD, DHODH, DNM2, DNMT1, DCC, DNAAF1, EFEMP2, DYNC1H1, EGFR, DYM, DNMT3B, ECM1, CYP4V2, DARS1, D2HGDH, EBP, DCX, DMD, EDA, DGKE, DSP, DEAF1, DDB2, DSG2, DYRK1A, DOLK, DLL3, DNAH11, DCTN1, DDR2, WHRN, DES, DEPDC5, ECT2L, EHMT1, ECHS1
Column: 41598_2019_49212_MOESM2_ESM.xls-Table_S6-Unnamed_5
Caption: Supplemental Table S4-S12

Genes (50): F5, FGFR1, FGA, EMD, ERCC8, ETFA, ETFB, F13A1, EVC2, EZH2, FH, ENPP1, ERCC4, ELAC2, FGG, EPM2A, EYS, FGD4, FGFR2, ETFDH, ELP2, EXT1, FAH, FANCC, FBXL4, FLNB, F9, FBH1, ERCC2, EPB41, FLNA, FBN1, FKRP, F11, FLCN, EIF4G1, ESPN, F8, ERBB2, FBP1, ELMOD3, ESCO2, ERCC6, FAM161A, FA2H, EYA1, FGFR3, ESRRB, FGF10, ERCC3
Column: 41598_2019_49212_MOESM2_ESM.xls-Table_S6-Unnamed_6
Caption: Supplemental Table S4-S12

Genes (50): FUS, GATA4, FRMD7, GAA, G6PC1, GATAD1, GFPT1, GFAP, GGCX, GCNT2, GALT, GAS1, GFI1, GJB2, GBE1, GALC, GJA8, GDF3, GLA, G6PD, FOXP2, GLB1, FUZ, GHRL, FLVCR2, GATM, FMO3, FSHR, GJB6, GDF6, GJC2, FUT1, FLT3, GJB4, GBA1, FOXL2, GCDH, FMR1, FLVCR1, GHRHR, GCK, GLDC, GCH1, GLE1, GAN, GJB3, FOXP3, GALNS, G6PC3, GATA1
Column: 41598_2019_49212_MOESM2_ESM.xls-Table_S6-Unnamed_7
Caption: Supplemental Table S4-S12

Genes (50): GPD1L, HBA1, HMBS, HPS1, HBB, HBG1, HOXA2, GRIN2B, GNRHR, HCN4, GPIHBP1, HSD3B7, GNAI3, GUCA1A, GRM6, HGD, GNPTAB, GUCY2C, HARS1, GUCY2D, GNE, GLI3, HOGA1, GUSB, GLRB, HSPB1, HEXB, HSD17B3, GRHPR, HPRT1, GPI, GNAO1, HNF4A, GNAS, HPSE2, HEXA, GLI2, GP9, HSD3B2, GPSM2, GRIA3, HNF1A, HBA2, GRIN2A, HPGD, GNAL, HADH, HMGCL, HPS4, GRN
Column: 41598_2019_49212_MOESM2_ESM.xls-Table_S6-Unnamed_8
Caption: Supplemental Table S4-S12

Genes (50): IL10RA, IL17RD, IARS2, HTRA1, JAGN1, CRPPA, INPP5E, IDH2, ITGA2B, INF2, KCND3, ITGB2, ITGA7, IFT122, ILDR1, IDUA, IMPG2, IGF1R, IL7R, ISCA2, BPNT2, KCNJ11, ITGB3, CILK1, HUWE1, IVD, INVS, INS, KCNE1, IL36RN, IRAK4, INSR, IFT27, KCNH2, ITGB4, JAK2, IL11RA, HYAL1, KCNH1, KBTBD13, IL2RG, KCNE2, KCNC3, ITGA8, IFT140, KANK2, KCNJ1, IGF2R, ILK, IYD
Column: 41598_2019_49212_MOESM2_ESM.xls-Table_S6-Unnamed_9
Caption: Supplemental Table S4-S12

Genes (50): KRT17, LDB3, LHCGR, KRAS, KRT5, KRT12, KCNQ1, LGI1, KRT86, KIF5A, LAMB2, KCNT1, LCA5, LMX1B, L1CAM, KIF1C, LAMB3, LARGE1, KERA, LIFR, KCNV2, KRT6A, KLHL7, LMNA, LDLR, LOXHD1, KLF6, LITAF, KCNJ13, KRT10, KCNQ3, LHX3, KDM5C, KIF22, LAMA4, LHB, LIG4, LAMP2, KRT6C, KMT2C, LAMC2, LAMA2, KMT2D, KRT1, KCNJ2, KIF1A, KRT14, LAMC3, LEMD3, KNG1
Column: 41598_2019_49212_MOESM2_ESM.xls-Table_S6-Unnamed_10
Caption: Supplemental Table S4-S12

Genes (50): MMP20, MERTK, MECP2, DNAAF11, MAFB, MPO, MAT1A, MPI, MID1, LPL, MED20, MFSD8, LRP4, MAB21L2, MGAT2, MPDU1, MOCS2, MCC, LPAR6, MED17, MFN2, MAN1B1, MCPH1, MAN2B1, MANBA, MKKS, LRP2, MMAB, MEN1, MMP2, MPZ, MET, MATN3, MLC1, LRRK2, LPIN1, MAK, MMP9, MN1, LRP5, MOCS1, LRPPRC, MAD1L1, MPL, MC2R, MCCC2, MBTPS2, MED12, MLH1, MSH2
Column: 41598_2019_49212_MOESM2_ESM.xls-Table_S6-Unnamed_11
Caption: Supplemental Table S4-S12

Genes (50): MYO6, NBN, NF2, MYO1A, MMUT, NDST1, MYH7, NDUFA1, NFIX, MYBPC3, NCF2, NDP, NDUFV1, MYO7A, NEBL, MYH9, MUTYH, MTR, NAGLU, MYPN, MYBPC1, MSX1, MYO5B, NKX2-1, MYH6, MYOT, MYLK2, NF1, MYOC, NIPBL, NHEJ1, MTSS2, MTM1, MTMR14, MYH3, NDUFS1, MYH14, MSH6, NAA10, NHS, MYH2, MTRR, NEXN, MTHFR, NEB, NLRC4, MTTP, NADK2, NAGA, NDUFS8
Column: 41598_2019_49212_MOESM2_ESM.xls-Table_S6-Unnamed_12
Caption: Supplemental Table S4-S12

Paper: PMC6733860 (part 1 of 2)
